Paper: PMC11009340
Gene lists read by software from the paper's tables and supplementary files (Rummagene). Names were converted to human gene symbols, whatever the organism studied; row order is not kept.

Column: 41598_2024_Article_58971.nxml-Table_4-Gene_name
Genes (28): ACTA1 ALDOA ATP2A1 CKM CMYA5 DES ENO3 FHL1 FLNC GAPDH IGFN1 LDHA MT-CO1 MT-CO3 MYBPC2 MYH2 MYH6 MYL1 MYOZ1 NEB PDLIM3 PKM PYGM TPM1 TPM2 TPT1 XIRP2 ZNF106

Column: 41598_2024_Article_58971.nxml-Table_5-logFC
Genes (29): ACADL ACTB ADIPOQ ARG2 ASNS C4A CCT2 CCT3 CCT8 CEBPB CLU COX6A2 FOXO1 HSPA12B HSPD1 HSPE1 HSPH1 KCNA7 MYOD1 NES PHGDH PLIN2 RPL37 RPL37A SCD SERPING1 SLC2A4 SREBF1 UCP3

Column: 41598_2024_58971_MOESM3_ESM.xlsx-Sheet1-Unnamed_2
Genes (7): ACADL ACTA1 FOXO1 GAPDH PFKFB3 PPARGC1A SRPK3

Column: 41598_2024_58971_MOESM7_ESM.xlsx-Sheet1-Unnamed_5
Genes (239): ABCC1 ACADL ACOT11 ACTA1 ACTB ACY1 ADAM15 ADAMTS8 ADAMTS9 ADCY4 ADGRG1 ADIPOQ AGPAT3 AHSA1 AMPD3 ANO1 APOD AQP1 AR ARG2 ARHGEF10L ASB10 ASB12 ASNS ASNSD1 ATF5 ATP1A1 ATP1A2 ATP2B3 ATR BACH2 BCL6B C1QA C1QC C4A C4BPA CAMTA2 CARHSP1 CARNS1 CASKIN2 CCN1 CCT2 CCT3 CCT8 CD83 CEBPB CFAP54 CFAP70 CHCHD10 CHRDL1 CLU CNKSR1 COX6A2 CPEB2 CREB5 CRY2 CRYAB CYSTM1 DAB2IP DCHS1 DCLK1 DPT DUSP8 DYRK1B EEPD1 ENG EPAS1 ERCC5 EXTL1 FBLN1 FBXW5 FHIP1B FITM1 FNTB FOXO1 FOXO6 GHSR GPCPD1 GPR157 GSE1 GSN HACD1 HBB HIGD1A HR HS6ST1 HSP90AA1 HSPA12B HSPB3 HSPD1 HSPE1 HSPH1 IFI6 IP6K3 IRS2 ITGA5 KCNA7 KCNC4 KCNT1 KIAA1191 KITLG KLF13 KLHL34 KLHL38 LAD1 LAMA5 LATS2 LDAF1 LDHB LDLR LENG8 LINGO1 LIPA LRP5 MBP MFGE8 MN1 MSRB1 MT-ATP6 MT-ND4L MX2 MYLIP MYLK4 MYOC MYOD1 MYOM3 NALF2 NCAM1 NECTIN2 NELFCD NES NEU3 NFATC1 NHERF2 NIT1 NOTCH4 NPC2 NPR3 NT5C1A NTRK2 PALLD PDE4B PDGFB PDLIM7 PFDN5 PFKFB3 PHGDH PIGQ PKD1 PLA2G7 PLCE1 PLIN2 PLXND1 PON3 POPDC2 PPFIBP2 PPM1J PROB1 PRR33 PTOV1 PTP4A3 PTPRB PVALB RADIL RAPGEF3 RASGEF1B RFNG RHBDF1 ROBO4 RPL21 RPL37 RPL37A RPS12 RPS6KA2 RRAS2 RSAD2 S100A1 S100A16 S100A6 SCD SERINC2 SERPING1 SIK1 SLC16A3 SLC16A5 SLC22A16 SLC2A4 SLC38A3 SLC40A1 SLC41A3 SLC5A3 SLC7A1 SLC7A5 SLC9A7 SLPI SMCO1 SMS SNRNP70 SORBS3 SPOCK2 SREBF1 SRPK3 SYT12 SYVN1 TBC1D17 TEDC1 TEP1 THBS4 TIE1 TIMCC TIMP4 TMEM201 TMEM52 TMEM94 TNKS2 TNNC1 TNNT1 TOMM7 TP53INP2 TRANK1 TRO TTYH2 TXN UBTD1 UCHL1 UCHL3 UCP3 ULK1 VAMP5 VASH2 VCAM1 WDR97 WFIKKN2 WRN YPEL5 ZFAND2A ZNF462 ZNF628 ZNF865

Column: 41598_2024_58971_MOESM11_ESM.xlsx-Sheet1-Unnamed_1
Genes (74): ABCC1 ACADL ACOT11 ACTA1 ACTB ADAMTS9 ADGRG1 ANO1 APOD AR ASNS ATP1A2 ATR BACH2 C4BPA CASKIN2 CCT8 CFAP54 CPEB2 CREB5 CRY2 CYSTM1 DAB2IP DCLK1 EEPD1 ENG EXTL1 FBLN1 FNTB GPCPD1 GSE1 HACD1 HBB HSPA12B HSPB3 HSPH1 KCNC4 KITLG LDHB LINGO1 LIPA LRP5 MBP MFGE8 MYLK4 MYOM3 NCAM1 NPC2 NPR3 NTRK2 PALLD PDE4B PDLIM7 PLA2G7 PLCE1 PLIN2 PLXND1 PTPRB RADIL RASGEF1B RPL37A RPS6KA2 SCD SLC16A5 SLC22A16 SLC7A5 TEP1 TIMCC TNNT1 TRANK1 TTYH2 UCP3 WRN ZNF462
